Gene lists read by software from the paper's tables and supplementary files (Rummagene). Names were converted to human gene symbols, whatever the organism studied; row order is not kept.

Genes (6): CD14, TNF, LTA, IL6, IL1B, IL10
Column: v1.xml-Table_1a-Genesymbol; v1.xml-Table_1b-Genesymbol

Paper: PMC5124381
